Paper: PMC11718584
Source: Rummagene, which extracts columns of genes from supplementary tables. Genes are given as human symbols even where the study used another organism, and not in the table's order.

Column: 100402.nxml-Table_2-Enzyme
Genes (8): ADH1B ADH1C ADH4 ADH5 ADH6 ADH7 ALDH2 AVP
